Source: Rummagene, which extracts columns of genes from supplementary tables. Genes are given as human symbols even where the study used another organism, and not in the table's order.

Genes (264): YIPF2, FANCA, NEXMIF, CDK8, FDX2, GABRG3, SIX4, TSHZ3, DGAT2, CBX4, TOP1, IFFO1, ESRP2, DLGAP4, RBP4, DNAJC28, EARS2, AARS1, RHNO1, PGRMC1, JKAMP, TRAP1, PNMA8B, MAST3, G6PD, GALNT18, RCVRN, DGKE, RMC1, GCHFR, ACTR5, GRIN2B, SUMO3, TNFSF9, ASGR1, ADSL, MBTPS1, TRIM72, PTHLH, NETO2, ZNF441, STN1, USP10, FANCF, ATXN7L3, PEX26, B4GALNT1, EGLN2, DISP2, HDAC5, CMTM1, NETO1, RPGRIP1L, SPRED1, CEP76, SNN, PARP11, RIC3, MAST1, HRH3, CPNE6, DGCR2, SACK1G, ARF3, BORCS5, DIAPH2, DUS1L, ZNF416, SKA3, COPS2, SV2B, PGP, EIF5, WDR24, ZNF821, TRPC6, KCNMB4, ZNF689, U2AF1, TPCN2, CPNE7, THOP1, MEIS3, RAP2A, SART3, RAI1, CFAP410, FGD1, TCF25, ERCC2, ARHGAP28, SORL1, NPTXR, FSCN2, QPCTL, ESRRA, TMEM97, NUMBL, RPH3A, NACC1, ZC3H7B, TEF, RAB37, PPHLN1, RFC5, NEDD4L, PLPPR3, USP7, MTUS2, ADRA1D, RTN2, USP25, GLYR1, GVQW3, CABP1, RRP7A, FBXL16, DNAAF2, MPND, LCN15, ANKEF1, PITPNB, PPP1R13B, ZXDB, MED31, IPO5, GGNBP2, ALOX12B, KRT8, UNC119, SVIP, HACD3, CIT, PLPPR2, SOCS7, KLK7, MAGEH1, SORCS3, SLC1A6, POLR2A, LRRC4C, FGF22, ARIH1, CD99L2, EPN1, HLF, KRT86, OPRL1, ANKRD26, PNMA1, PGM2L1, TXNDC11, RNF152, CDK17, BEAN1, DMKN, CUX2, LRTM2, RILP, DDX54, SEMA6B, SLC35G1, CHAMP1, ZNF222, KREMEN2, TMEM266, LASP1, JMJD6, RCN1, ZIK1, PALM3, GIT2, EXOSC1, AMBRA1, PGAP6, ZNF526, CDIP1, C19orf73, ORC6, GSS, SCARF2, MAPK1, CDCA5, NRIP1, MBD2, TBC1D22A, ZDHHC24, GRIN2D, USP47, TCERG1L, RAD51AP1, MARK2, MPHOSPH8, ACOT4, ABCC1, ZSWIM4, CILP, LMO7, PIP5K1C, ADORA2A, SEPTIN6, PLA2G15, NOP56, TMEM59L, SSBP4, GDI1, GGA3, AP4S1, SPRING1, PABPC1L2B, ADPRM, RAE1, DEGS2, PNMA6F, KCNC3, ITFG1, CTU2, FSD1, C20orf203, PHOSPHO1, CFAP61, NNAT, PITPNM3, GLTPD2, KAT7, LRFN1, CNFN, NKPD1, HDIP1, CBFA2T3, AQP11, DRICH1, VSTM2B, SLC66A2, IDS, EIF3A, INPP5F, GLOD4, CPAP, PDYN, NLRP2, CACNB3, ZNF286A, ZNF843, YEATS4, CDKL1, ASB8, HNRNPL, B3GLCT, AHSA1, ABTB3, LRRC55, CHRDL2, CASK, TSPYL2, KCNA5, CELF6, RDH13, KIRREL3, BOLA2, MOCOS, RIOX1, SLX4, DHRS11
Column: elife-70779-fig8-data2.xlsx-Raw_enrichment_results-Unnamed_656
Caption: of the adjusted p-value of each term. See also Figure 8—source data 1 and **Figure 8—source data 2**  Enrichment results of the genes in the consensus module (colored ‘turquoise’)

Genes (267): PALM3, SLC7A6, GSK3A, GID4, SLC23A2, CCDC91, FASN, KRT8, MAZ, CYTH2, ATG13, CCDC34, STK24, DTX1, TUBB3, GRP, FBXL16, LMO1, PTGR3, SLC2A11, CFAP119, ADGRL1, CAPN5, STK35, H4C16, API5, PIP4K2B, MYCBP2, KLHDC2, DUSP14, SPIRE2, RITA1, MMD, PTPRR, KIAA0513, RUSF1, CAMSAP3, ATL1, TRAP1, UBFD1, PACSIN2, TRPM2, PRICKLE1, UBQLN2, GRK5, KCTD14, ZNF410, UNC119B, ANKRD29, TCP11L1, KIAA0753, RNF112, PLXDC1, RUNDC3A, PRDM4, AKAP1, WNT10B, DNMT3B, ITFG1, WASF3, GRB2, UBXN6, PNMA1, FHOD3, AZU1, DCAF11, MRM3, ACOT4, BLOC1S3, ITGA3, RAD23A, PKMYT1, ARHGEF9, APBA2, XRRA1, CYP2A7, BRSK1, CCDC184, TXNDC11, ANO1, AKAP8, HAPSTR1, NXPH3, PPP1R12C, KLK10, PNMA3, ZDHHC15, CORO7, CORO1C, MARCHF9, PTPRT, PSMD7, MRTFA, TSLIG3B, TLL2, RBM11, SLC9A7, RBFA, CDT1, UPB1, INSM1, DKK3, PEAK1, UBASH3B, EGLN2, TIPE1, OPA3, ELL, MAMLD1, KLHL22, GATD3, ZC3H7A, VAMP1, RAB27B, RPS6KA4, MEIOC, ZNF667, GLCE, ASB16, RCOR2, BEGAIN, TTC19, C17orf100, ARIH1, KRT18, KLHL26, XBP1, SLC17A7, RPA1, CMTM4, ST3GAL2, CCNE1, RNFT2, GART, AKAP6, ALDOC, BAG5, PDE4A, ATP8A2, SLC7A1, NDRG3, TSPAN9, CMTM1, BAHD1, VPS51, SLX9, WSB2, ARHGDIA, NOVA2, TACC2, FKBP11, PABPC1L2A, ARHGAP44, ALKBH1, SLK, PTPRA, IER2, CHRDL2, LGI1, ZNF556, ZNF778, USP51, CSNK2A3, TIMM29, CCND2, PLA2G15, RAB22A, VSTM2L, RTN4RL2, PHLDB3, PALM, WNT11, GARIN5A, ANKS1B, MMS19, PPP2R2D, FBXO27, NDUFA9, RTN1, RWDD2B, FRY, RTN2, FGF9, MYRFL, HDIP1, CABLES2, DYRK1B, BTBD3, TNFRSF11A, IPO5, NPHS1, RHOV, SRC, L3MBTL1, SLC8A2, GALK2, FADS6, TOP1, PARP2, FANCA, TDRD9, CACNA1H, NKRF, UBL4A, BBS4, HACD3, CBX7, ZFP92, MGRN1, VMA12, BICDL1, MINK1, ZNF653, ZNF530, PIANP, CCDC183, ZNF69, NAGPA, MATK, CALM3, CREBL2, HSDL1, C17orf107, DESI1, PTPRM, CBLN1, PIK3R2, PIGQ, SEH1L, PIGS, YBX2, FXR2, ANKRD27, PPM1F, HECTD4, TIMP2, CLTCL1, CDC50B, TBC1D16, IKBKG, MOV10L1, CEP126, TUBA8, ST8SIA2, RNPS1, FGD1, PSPC1, CACNA1C, HES7, NCAM2, RHOXF1, DHRS11, SIX4, DRP2, SVIP, ATP2A2, PHKB, LOC102724594, MAP2K1, GAS7, MASTL, ZNF285, CTSF, SORCS1, TEF, FTO, MMP24OS
Column: elife-70779-fig8-data2.xlsx-Raw_enrichment_results-Unnamed_657
Caption: of the adjusted p-value of each term. See also Figure 8—source data 1 and **Figure 8—source data 2**  Enrichment results of the genes in the consensus module (colored ‘turquoise’)

Genes (273): VCPKMT, TAF4B, DTX1, SEPTIN5, RTL1, YPEL4, BBS4, CACNA1A, RTN4RL1, WSCD2, GPI, DSN1, LINGO1, SLC25A17, ABCA3, GRIN2A, ADCY9, NRXN2, ZNF410, TIMM8A, PDE4C, SLC2A11, CSNK1D, DDN, ZC3H7A, PLBD2, PDK2, MAPK8IP2, ECSIT, SCAF1, CDK8, MAFG, RIT2, THRSP, CD99L2, QPCTL, ADGRL1, ZNRF1, SRP54, CCDC34, ATP8A2, MMP24, STK24, SLC47A1, GPR12, APP, DACT3, PRRT2, GALR1, PTPRT, TMTC1, WIZ, RRAD, FAM161B, KIRREL2, PGK1, CYP27B1, KIF23, ZFP28, METTL15, TTLL1, ARMC7, SVOP, FAM117A, ZNF653, TPSB2, RAB18, EFNB3, CA7, TMEM191B, RUNDC3A, ADAM11, USP25, ZNF878, SLC35G1, DEF8, KRT18, OTUB1, TASP1, LRRC4B, TCF25, BLTP3B, CIC, PTPRA, GPR19, NAPB, ANAPC7, ZNF280B, TAOK3, PTPRR, ZNF778, CKAP5, AIRE, CPNE7, PI4KA, UBL3, CDK16, FAM222B, ENTREP2, VPS18, SYT5, SIX4, AMER1, SMPD3, ARHGAP32, C17orf107, ZNF286A, HSD17B12, ENDOV, CCDC87, PTPRS, LOC122526780, BICDL2, BRCC3, ZNF780B, RAB40C, PNCK, GLYR1, SUMO3, RASGRP1, OPA3, H2AJ, TNK1, MRM1, USP47, VAPB, SPRYD3, SPPL3, ZNF57, ALG1, NRXN3, TMEM255A, AVP, LRRC28, SHANK2, RNF152, SLC38A6, PCCA, MAP1LC3A, POLR2E, ANKRD27, LMTK3, PNMA1, NPIPA7, ZNF229, ZNF551, AKAP8, B9D2, ZWILCH, GNG13, FKBP4, RNF6, HRK, CDKN2D, BLCAP, SREBF2, SPIN2B, SLC7A6, ZFP3, NAPA, NETO2, PPP1R13B, FAM171A2, VAMP2, OBI1, RLIM, REX1BD, RAB35, SARM1, RABL6, NEU3, PRR36, IFFO1, IL11, SPIRE2, HAS1, PTMS, EXOC3L2, SRSF6, LASP1, ADORA2A, INPP5F, SLC5A3, CCDC32, CRTC1, DPYSL4, RNMT, MAP2K1, XRCC1, ADNP2, NIN, ZNF671, LRFN1, USP51, SLC32A1, STOML1, SKA3, G6PD, PNMA6A, MTHFD1, SCO1, DTWD1, XPNPEP1, CDH7, GSTO2, DLG4, RSL1D1, CANT1, ADAD2, PUS7L, PRMT8, PPP5C, ATP1A3, STX1B, ANKRD2, KCNA1, TIGAR, GALR2, UBQLN2, LONP2, KANSL2, CCDC144A, TIMM22, FBXO31, KREMEN1, GVQW3, BIRC2, PHKB, DESI1, CCT8, JHY, TM9SF3, SYNGR1, TTPAL, RNF43, DCTN5, KL, KRABD5, FAABTP, ADARB1, UBE2I, TIPE1, DNAJA3, XRRA1, NRIP3, CDS2, KLHL33, BMAL1, TGM1, ASPG, NOG, GID8, CAPN1, KIAA1549L, HEATR3, PLEKHA1, GRK3, MTCL1, NACC1, PHLPP2, CES5A, PAK1, ARF3, SMARCA4, ATCAY, MISP, LCTL, MYO15A, CACNB1, TBC1D3L, UPF3B, NRIP1, NEDD4L
Column: elife-70779-fig8-data2.xlsx-Raw_enrichment_results-Unnamed_658
Caption: of the adjusted p-value of each term. See also Figure 8—source data 1 and **Figure 8—source data 2**  Enrichment results of the genes in the consensus module (colored ‘turquoise’)

Genes (269): GNRH2, PLPPR2, CYP1A1, CARM1, MAB21L1, ZFP90, TRHDE, N4BP1, EPS15L1, NNAT, TMX3, WIZ, RAB39B, AMER1, L3MBTL1, ADPRM, SRC, ACTR5, USP12, CAPRIN2, RASGRP2, TCF25, RNF121, CORO7, PNMA8B, PRPSAP1, ITFG1, HCN4, SSBP4, SLC25A45, SPATA2L, NDUFAF5, FBXW8, BTBD10, GRIN2A, IDH3A, ZNF574, RAD51, CAPN5, TOX3, SAMD14, ABHD12B, SPRING1, SRSF6, ST13, VAPA, TMEM117, ADORA2A, GNAZ, FBXO3, IGFBP6, UBOX5, GSPT1, USP11, APMAP, NALCN, LCTL, RBFOX3, CACNB3, SPRYD3, ZBTB7A, HSP90AA1, TNFRSF11A, CHGB, HSPA8, AAGAB, GPN3, ALKBH5, ITFG2, KAT7, ACR, ASPHD2, CDH7, CRTC1, CRK, ZNF213, GRB2, CHP2, LASP1NB, WNT10B, SMIM17, ZNF541, PLD6, SPC24, FAM161B, SERINC3, KCNG2, ATP23, CDKL1, TDRD9, EFTUD2, AQP11, SEL1L, DGKE, RPS6KA6, LRRC49, MC1R, SELENOV, SART3, STK32C, DGCR6, AKAP8, IRGQ, CFAP410, SLC27A2, KCNA4, TLL2, CCND2, ACTR6, TDRD12, MAP3K10, URB1, TMEM179, CIT, FAM24B, GNAO1, RNF34, FOXK2, ZNF649, SLC38A6, ZNF519, TACC2, P3H3, RHBDL1, SOCS7, HSD11B1L, STRN4, ZNF410, CPT1C, CBARP, MARK4, DHRS13, LRFN3, ACACA, RHOXF1, ATP2B3, AKAP10, STAC2, CDKN1B, UNC119B, PTPRS, SMPD3, ASB12, IER2, SULT2B1, SNAPC2, MEAK7, NLGN2, GOLGA8H, TMEM145, RNF6, ZNF154, GLA, LYSMD4, MORN4, CLP1, DBNDD1, ATP1A3, COQ6, PCCA, METTL22, TTC19, NUP88, WASF3, SPTBN2, SORCS3, SPIN3, NPIPA9, ZBTB25, CHD3, CES3, NOTUM, ZNF180, SGSM2, PCBP3, GSS, MEIOC, AJM1, SLX9, MTMR4, RRAD, SNAP29, DLG4, KCTD1, FAM171A2, JPH3, ZFP1, YBX2, WBP11, ATF7IP2, NEXMIF, ZNF77, NDFIP2, CDIPT, PIANP, MCAT, FLRT1, TNFRSF13C, DMWD, XIAP, MGAT3, PIP4P1, SLIT1, ZNF267, ZNF563, NPTX1, ALG8, DDX54, TPSB2, NCAM2, SS18L1, ZNF441, KATNAL1, CSTPP1, DKK3, FERRY3, GNB1L, IKBKG, RABGGTA, GABRQ, PPP6R1, SGSM1, CD82, ZSWIM4, SIM2, RHEBL1, NEU3, CHRNA4, UBE2S, BAIAP3, RANGRF, CPNE7, PLPPR3, HOMER3, PDZD4, MIS18A, MADCAM1, PDCD2L, IGLON5, PRSS36, CHODL, CDK8, UBQLN2, CDIP1, GIT2, PRDM10, IPO7, SMNDC1, ZFP3, FLOT2, INSM2, ARK2N, UNC119, AP1B1, KCNA5, CHAC1, ZSCAN1, GPR176, CCNF, PDGFD, FGF9, ZNF821, CDC50B, SPAG4, METTL15, UBE2I, TPBGL, MLLT1, MPP7
Column: elife-70779-fig8-data2.xlsx-Raw_enrichment_results-Unnamed_659
Caption: of the adjusted p-value of each term. See also Figure 8—source data 1 and **Figure 8—source data 2**  Enrichment results of the genes in the consensus module (colored ‘turquoise’)

Genes (269): NDEL1, MYPOP, KDM2B, PAK1, PI4K2A, CDH7, SLC43A2, SLITRK5, FASTKD5, BRCC3, KCTD14, MEGF8, PALM3, CALM3, MACROD2, PDZD4, GAREM1, KCNQ2, LIN52, SLC9A5, AP2A1, NRIP2, ZNF587B, TM9SF3, HCN2, YBX2, FOSB, ARMCX3, KCNN4, BCR, UBE2S, FBXW9, ZSCAN18, MEIOC, CTR9, PPP1R16B, ZNF839, GALC, DYRK1A, COL6A1, TEDC2, FAAH2, ZDHHC5, DBF4B, BMP2, ZNF219, WAC, RPAIN, COPB1, DGCR2, KCNAB3, ZNF615, GNB3, CTXN1, DISP2, ADSL, GNPTAB, ZNF263, TOP6BL, TUBB3, FAM161B, SPIN2B, RERG, EFNA2, TMX3, ZDHHC15, TPBGL, PTMS, AAGAB, TUBA1B, PSPN, MIEF2, VSTM2L, SGSM1, ASPG, SLC35G6, FLCN, TMEM186, SEZ6L2, TEX30, NEURL4, ZNF843, TINCR, SCYL1, USP12, UBE2I, CENPV, RAC3, SMG8, TTC9B, P2RX6, FBXL16, USP35, NUP88, CLIP3, DHPS, CDC50B, FBXW5, MC1R, EPN1, AKAP5, BAIAP3, ATXN7L3B, FRAT1, MICAL2, STIP1, CHP1, MLLT1, CDK8, FAM234B, ATL1, DNAJB7, FAM216A, CHRNA7, HRH3, NEFH, PLXDC1, ANKRD24, CDH3, ZNF181, TLE6, TTLL12, RTL10, TVP23A, AR, RPTOR, NOP9, ATP2A2, CES5A, L3MBTL1, SORCS1, PLEKHA1, FAAP24, AKAP1, SLITRK1, NLK, CPAP, PRKCB, GLG1, PEG3, AP1M1, MGRN1, PDK2, PDE2A, DNAJA4, ESCO1, GABPB1, DUSP5, KLHL35, RND1, NAPG, RITA1, ZFP90, CAPRIN1, ADAMTS5, THAP10, CLMP, GSK3A, GRK3, DDN, MAP2K5, MAP4K2, CBX8, HDX, DHRS13, TOX2, MMP24, SPPL3, FBXL20, L1CAM, SUMO3, C1GALT1C1, ADARB1, SOHLH2, TRIM9, TADA2A, AMFR, DCAF12L2, CERS3, TIGAR, WASF3, NELL2, UBE2L5, URB1, YIPF2, PHKB, C15orf61, UNKL, SEZ6, THUMPD1, APLP2, VPS35, WIZ, DENND5B, TESC, SMIM45, FANCA, PJA1, ADAT1, VAMP1, KCNA4, GALR2, SHISA9, KLHDC4, ZNF574, PIGS, AVP, DNAJA3, NMT1, HAS1, IGFBP6, COQ6, HOMER3, GCHFR, CBLN1, SYT16, RAB3D, TSPAN18, CEP170B, TMEM143, TP53TG3D, RALGAPA1, USP10, PIP4K2B, DYRK1B, BLCAP, ARL14EP, ELL, C10orf88, PNMA3, CYGB, ZSWIM4, ELAVL3, ARK2C, TCP10L, DOC2B, SPHK2, APP, CORO1C, CD276, CBLN2, FKRP, KCNK15, SLC35E1, RNFT2, SUGP2, RAD51AP1, C2CD4C, RASL11A, BICDL1, PPP1R9B, CALCOCO1, PPM1H, LMAN1L, CLPTM1, ZNF69, ACP2, RAB40B, RBM12, PWWP2B, PYGB, NALCN, AZU1, GRIA4, MN1, MAP2K4, MNT, ZNF41, PLCXD1
Column: elife-70779-fig8-data2.xlsx-Raw_enrichment_results-Unnamed_660
Caption: of the adjusted p-value of each term. See also Figure 8—source data 1 and **Figure 8—source data 2**  Enrichment results of the genes in the consensus module (colored ‘turquoise’)

Genes (264): CLCN7, SYNJ1, RNF157, PMM2, LONP1, SEPTIN3, MPPED2, MYH10, MGRN1, MSANTD4, MRTFA, MAP2K5, CLEC16A, DNASE1L1, XYLT2, HEXIM2, NIN, PITPNB, VMA12, SYNDIG1L, CACNG3, RHNO1, CRB3, TIMM29, GDPD5, GPR12, PJA1, MADD, LONP2, PHLDB3, BAHD1, TMX3, FLT3, SCG5, NANP, THRSP, NARS2, SYN1, ASMTL, PSPN, MYG1, CCDC106, PNMA6A, ALDOC, DUSP14, LDAF1, RUSF1, SPIRE2, ZNF534, NETO1, TMLHE, TMEM191C, TMX4, LZTS3, XIAP, TBC1D24, MED16, FTCD, ZNF653, FGF14, SLC25A14, AP1M1, SPTB, RANGAP1, TP53I11, VPS35, MAN1B1, DPY19L2, GEMIN7, DBP, TNPO2, ARHGAP35, NOL4, YPEL2, ADAMTS8, LIN52, ZNF287, KCNK15, FSD1, HEATR3, CPLX3, ZNF526, FBXW8, COQ6, AVPI1, PAFAH1B3, USP5, RHEBL1, NUDT21, EIF4G2, EEF1A2, ADARB1, PGAP3, ZXDB, PLBD2, FBXW9, MED26, ELAVL1, ZNF30, TMEM179, MTHFD1, SNX32, CDH3, BRMS1L, DZIP1, SLITRK5, ZSCAN22, PTPRO, GNAL, SLC32A1, ANAPC7, POLR3F, CBX5, UNKL, PRPH, RHOV, AKAP8, SHC2, RCN1, ATP8A2, RASL11A, RILP, JPH3, TOX2, PPP2R5B, GRIK1, SEZ6, TXNDC16, AMN1, ZNRF1, RHOF, ARF3, MRTFB, IGF1, ARHGAP44, KCTD13, RAB35, ALOX12B, ZNF814, FKBP11, GID8, PPP2R1A, SYNGR4, XPNPEP1, FRAT2, CACNB1, ORC6, QTGAL, GPATCH1, SLC35D4, RBM20, LIAT1, ARMC6, POLR2A, PLD3, THOC5, DOK6, UBE3B, GDI1, INPP5A, BMAL1, BAIAP2, BTBD18, MED9, MTMR4, PLPPR2, B9D1, ASPHD2, CRABP1, SLIT1, PPTC7, SENP8, SYT12, B3GLCT, NOVA2, ADAM11, GLYR1, PSMC4, SAMD14, CALCA, RMI2, CHM, BAIAP3, ZNF829, ARHGEF17, TANGO6, TNK1, RPAIN, IFFO1, PALM3, EPS15L1, GNAO1, YWHAB, ZFP28, NEURL4, ATF5, CTU2, MFSD11, APC2, RTF1, FAM24B, NYNRIN, ZNF563, TLE5, RTN2, PCNT, EFNB2, CLTCL1, INSYN1, GIT1, SACK1D, VAT1L, CATSPERZ, RAP1GAP2, NNAT, AHNAK2, ZNF749, SPATA7, DYM, DMXL2, TRAF3, CORO2B, GRAMD1B, AQP11, GNG13, DACT3, ADAMTS5, GALNT8, SLC38A1, SULT4A1, CCDC7, CAMKK2, B3GALT5, CBX4, SLC2A11, LASP1, REX1BD, GRK3, PITPNM3, HRK, ARVCF, PSTK, DLG3, SUPT16H, PDHX, PHF20, POLRMT, DNAJC24, SUGP2, TM2D3, ZNF222, ARMCX2, OSBPL8, DUS1L, SPAG4, GPR162, TIGD7, CCNA1, TUBB3, HSD11B2, KLHL35, FBXO21, GRIN2B, MAGEE2
Column: elife-70779-fig8-data2.xlsx-Raw_enrichment_results-Unnamed_661
Caption: of the adjusted p-value of each term. See also Figure 8—source data 1 and **Figure 8—source data 2**  Enrichment results of the genes in the consensus module (colored ‘turquoise’)

Genes (265): PPM1E, SPATS2, DESI1, CDYL2, LRRC4B, HEMK2, STOML1, RRP12, MSL1, GAS7, STMN3, JAG2, MAPK8IP3, TCF25, PPTC7, TMOD2, MPND, FJX1, ABHD12B, ELAC2, PLXDC1, VPS18, PARP6, GRIN1, ELAVL3, SLC37A1, PDXDC1, MAP3K10, PPP1R16B, FBXW8, USP12, MAP6, TSPAN9, SLC35E1, PGBD4, ZNF28, POLRMT, KCNS1, GDPD5, PTMS, ENO2, CUL2, RTBDN, MTUS2, ZNF772, AMFR, USP7, CUX2, P2RX5, TMEM121B, TK1, PTGR3, ELK1, MLLT1, SLC25A17, ACBD4, FGF22, PSMC1, ZNF575, ARMC6, PLCB1, PRDM11, FBXL20, NOMO1, BCL7A, EPN3, NALF1, SKOR1, PHF20, HS6ST3, NALF2, BTBD10, CACNA1G, KREMEN1, TOX3, GPX2, HAS3, CDT1, PLEKHA5, EFTUD2, SOCS7, DBNDD1, HIPK4, PAFAH1B3, PITPNB, GLYR1, ATP6V0D1, TOMM34, RBBP9, ASMT, SPATC1L, TSGA10IP, PRR19, FAM222B, PVALEF, NDRG3, NIPSNAP1, SPPL2C, EEF2K, FLT3, SENP3, GRK2, OPA3, AMER1, PLK5, VPS53, STK26, KCTD14, KL, PITPNM3, PCBP3, CLCN7, GPR137C, STRN4, ZNF878, ATP6V0C, MCOLN1, RBM23, TOM1L2, DZIP1, CHRNA4, SEPTIN5, SMARCA4, HES7, P3H3, GATC, CYGB, CACNA1H, OR2C1, TANGO2, SEC23A, ZFP91, SNN, UBL4A, DHPS, RCN1, ZSCAN5A, SLC25A41, WNT10B, RMC1, ASPHD2, GALNT18, PRKACA, PPP1R37, NT5DC3, FASN, RTTN, RNF34, ZNF470, USP22, SPRY3, NAV3, KIAA0753, PPM1F, KRABD5, MBD2, SARM1, TUBA1B, IGFL4, GIT2, MAPRE2, TOP1, SLC32A1, CSTF2, MAGEE1, AMN, RPUSD2, LTBP2, VPS51, FRAT1, ATP6AP1, KCNA1, RRP7A, PDE1B, ZFP1, KBTBD3, ALG8, AMIGO2, GRIN2D, MED26, ESRRA, ITPKA, TEX30, GNA11, TBC1D16, DPF1, DCAF12L2, ARHGDIG, DNAJC24, BEX5, N4BP1, UNKL, CORO6, R3HDM4, BICD1, SLC25A42, C10orf88, ZKSCAN2, DOK6, SPRING1, AP1M1, FXYD7, TENM4, TCF20, DHX40, LRP3, TESC, MCTS2, DNAAF9, ORC6, DDRGK1, HUNK, ZNF324B, BBIP1, ZFYVE27, OGFOD1, PLD6, NONO, CELF1, SCN3B, TCP11L1, OPCML, ADGRA1, TXNDC11, DNAJC28, ADAMTS10, RPGRIP1L, GIT1, RPA1, NETO2, STXBP6, ZNF610, LPIN2, FUT1, NLGN2, ARF3, SERINC3, SMNDC1, CDK8, ZSCAN1, CHST15, ULK3, KSR2, LIN52, AFG3L2, SGSM1, ZSWIM9, SYT1, SLC25A15, DOC2A, PPP5C, H4C16, ZBTB25, KICS2, ZNF223, TMEM59L, CALCOCO1, NAGPA, TMEM38A, FAM168A, PNPLA5, PNMA6F, INSC, CHRNA5, SYNDIG1L
Column: elife-70779-fig8-data2.xlsx-Raw_enrichment_results-Unnamed_662
Caption: of the adjusted p-value of each term. See also Figure 8—source data 1 and **Figure 8—source data 2**  Enrichment results of the genes in the consensus module (colored ‘turquoise’)

Genes (264): YJEFN3, AKAP5, RASL10A, GPC3, RPP25, ARVCF, ATP2A2, CAMKK1, GPR162, SLC35E1, SLC39A6, ANKRD42, OAT, CBLN1, PIGS, GART, OXGR1, CCDC86, GDI1, SYT13, SLC7A1, TMEM38A, DUSP5, KCNH3, CLCN7, AREL1, CORO2B, NCR3LG1, CACNA1G, GEMIN7, DMKN, DDN, ZC3H12B, ZNF559-ZNF177, CORO6, SYT3, CMAS, HSP90B1, RNFT2, B3GNT4, PRPH, SPINT2, PGS1, TUBA8, RAB15, FBXW9, CELF5, COCH, FRAT2, MAPK3, COL6A1, CHAC1, SIAE, KBTBD6, LIN7A, HS6ST3, ADGRL1, EXOSC1, PSPN, WASF3, DNAJC5, HEXIM1, CYP1A1, EBP, CYTH2, FTO, RASL11A, TMEM143, ITFG1, FLCN, SLC25A23, LEO1, NF2, TPSB2, CSTF3, CDH24, PNMA8B, PDXDC1, LTBP2, RHOV, NAGPA, XBP1, LRRC4C, LBHD2, PPP1R16B, PCNT, RIMS4, ATRN, DNAAF9, SENP3, SEC23B, EFNB2, ZNF653, CELF6, XRCC1, FARSA, RPS6KA4, CUX2, KISS1R, PTPRT, CCDC188, USP35, TMEM106C, ST13, NLK, DGAT2, CBX5, NKPD1, LTK, ANKRD13D, CA10, PSTK, FBXO21, PNMA8C, UNC119B, NPAS1, MAST1, ALG1, TAOK3, SMARCA1, ALG8, CHRNA3, XKR7, PKNOX1, RPGRIP1L, COX10, GLCE, NBEA, TCP11L1, KCNQ2, MED26, GRIN2A, AR, USP5, SEH1L, TRAPPC6B, CACNB1, ISM1, WNT10B, SHOC2, ZNHIT2, NPTX1, ZNF468, CCNY, ADAT1, EIF1AD, SFRP5, UBXN6, NUDT14, GNAZ, SYT1, PGAP3, DBNDD1, TESC, MYO16, ZNF778, REXO1, PNPLA3, CHTF8, FSCN2, PLPPR3, PDCD2L, HPS4, KLHL26, RTN4RL1, MEI1, GALR1, VPS26B, CLTC, QPCTL, FLYWCH1, NF1, CALM1, ATP2B3, RRN3, SCO1, DLG3, ARL2BP, KNDC1, PGAP6, FLT3, KCNA5, ATRX, BRAP, HS3ST2, ZNF845, ZNF549, EPOP, TMSB15A, NCAN, DSN1, PRR19, CSNK1D, MISP, CCT8, ZNF597, CBLN2, ZNF324, KBTBD4, RAB6A, WDR7, ZSCAN18, G6PD, MIS18A, PRR36, SLC12A6, FLOT2, RNF208, XPOT, FXR2, PACSIN2, TRIM9, VAMP2, PPP1R1A, PIGT, TTC39C, MEGF8, AKAIN1, SIN3B, LOC122526780, RAPGEFL1, GNPNAT1, TULP2, LTBP4, ZNF267, ARSL, GEMIN4, POLR2A, DNM1L, DLGAP4, ZNF582, TRIM37, TTC9B, GRK3, DOC2B, KDM2B, NMT1, HS3ST4, MAPK8IP3, CSNK2A3, MED31, DHPS, MAPT, AASDHPPT, COPB1, MC1R, TXNDC11, RCN1, CENPN, TIMM8A, NHSL2, CBFA2T3, CLSTN3, MAP6, FAHD1, ZC3H7A, SPTB, RAB3D, PRMT8, MFSD11, SMIM17, DRG2, CTCF, H2AJ
Column: elife-70779-fig8-data2.xlsx-Raw_enrichment_results-Unnamed_663
Caption: of the adjusted p-value of each term. See also Figure 8—source data 1 and **Figure 8—source data 2**  Enrichment results of the genes in the consensus module (colored ‘turquoise’)

Genes (268): CALR, CABYR, ZNF248, WFDC2, PARP11, USP12, CHST15, POLR2E, SENP3, PPP1CA, HS3ST3B1, ACYP1, TMEM145, ZNF48, PHKB, PCNT, SCAMP5, AZU1, RBM20, ZNF329, MTUS2, PDE1B, CHAF1B, PSMD3, MAB21L1, NOS1, IRGQ, HECTD4, TMEM38A, WBP11, ZNF845, MGAT5B, GNG2, MOCOS, PPFIA2, DNAJC28, NRGN, LRRC37A2, THYN1, EIF2S1, U2AF1, DDN, L3MBTL1, ALG1, CD27, CALM3, NRXN2, RAI1, CRB3, TMED3, TUBB3, ASGR1, ZNF512B, DBP, SLC5A3, PROSER3, CHAC1, BBC3, RHEBL1, RPTOR, EPB41L3, PRKCG, PEG3, GOLGA7B, DLG2, PRPF19, WIPF2, UBE2I, BTBD6, MC4R, NLGN4X, HAPLN4, PFAS, TGFBR3L, IGLON5, ACOT8, IFT38, NKX1-2, KCNG2, SACK1D, VAMP1, IL17RA, DGCR6, VPS35, ZNF426, NARS2, ALKBH5, ABHD8, SRRM4, KREMEN1, CRTC1, CPLX3, FBXO3, SLC35C1, TOM1L1, EIF5, AP1B1, SPRED3, RRP12, STRN3, CSTF3, RNF41, RNF215, NETO1, VSTM2L, DGAT2, CPNE7, CHP1, CAPN1, MN1, CALCA, MMS19, DEF8, MACROD2, TBC1D25, FOXK2, P3H3, PIP4K2B, RHOF, NUMBL, USP35, CNFN, SEZ6L, SYNGR4, ATP2A3, NDRG3, GNAO1, ZNF778, PRPF40B, USP47, PPP1R3E, TIMP2, CA10, NRSN2, C17orf100, VPS33A, BRAP, RSL1D1, SLC25A14, LRRC37B, RBFOX1, GLA, FBXO21, PIP5K1C, DOC2B, RANGAP1, MAPK6, ZNF667, ADPRM, MED16, ZIK1, DHDH, UBFD1, ARMCX5, GUCY1A2, PTGR3, KLF16, BLOC1S3, SBK1, TIAM1, SIN3B, BMERB1, MAPK8IP3, MAST1, LRRC49, VMA12, TNPO2, SPATS2, FAM222B, PJA1, FAM180B, SEMA6B, TTLL1, PLPPR2, ESRRB, CILP2, GNS, DMWD, RAP2A, KCNJ11, CARMIL2, FLT3, GLT8D2, PTRH2, GLCE, NPHS1, RIMS4, GLOD4, LPCAT4, CDYL2, GDPD1, ATF7IP2, SLC6A4, FARSA, KREMEN2, PPME1, WNT11, RPAP1, MEIOB, RBP5, TUBGCP2, TOX3, CD163L1, PGK1, C2CD5, YWHAB, PNCK, SREBF2, CFAP61, CDKN3, ECSIT, ARIH1, NKPD1, STAC2, CYSRT1, FAHD1, RAB40C, HIPK4, LIAT1, AR, CDH13, ADRA2A, KBTBD7, EEF1A2, SGSM2, DHRS13, RTN4R, RNMT, IKBKG, ADISSP, RTL6, LRFN5, NALF1, AREL1, SPTB, TTC7B, KIF3B, FTO, ARHGDIA, IRS2, HPRT1, TCP11L1, SPPL3, MBNL2, HRK, UBL4A, UTP4, API5, TANGO2, GPN3, ZC3H7A, COL2A1, SLC25A41, FXR2, HEXIM1, YARS2, SHBG, KATNB1, CX3CL1, MED26, GPX2, CITED1, UBL3, CST6, SLC1A6, ZMYM3, HEXIM2, CABIN1
Column: elife-70779-fig8-data2.xlsx-Raw_enrichment_results-Unnamed_664
Caption: of the adjusted p-value of each term. See also Figure 8—source data 1 and **Figure 8—source data 2**  Enrichment results of the genes in the consensus module (colored ‘turquoise’)

Genes (264): CRY2, G6PD, TTLL12, CACNG8, SLC25A23, ZNF653, CALR, ABCC8, R3HDM4, TRIB3, SIRAL2, ZNF519, GALR1, ZNF324B, KSR2, GNB5, TUBB4B, GCH1, RASL11A, PABIR2, DKK3, CIT, NPHS1, ORC6, FBXW8, PARD6A, MRM3, CALY, PGS1, RAP2A, BOLA2, NONO, TMEM121B, SEZ6, UBE2G1, WDR24, MSL1, TMEM200C, AIRE, P4HA3, SIM2, ACOT8, STMN3, VSIG10L, ARHGEF7, RPH3A, CRIP2, ASPHD2, OCEL1, PCSK2, CRTAC1, BBIP1, HECTD4, SEC14L4, HSD17B12, SUGP2, TIGD3, RERG, WNT11, PHLDB3, SNAPC2, ACYP1, ARHGAP36, LONP2, PBX4, CA11, CPNE7, ASGR1, RAB15, APPBP2, HUNK, TINCR, RAD23A, NF1, HNRNPL, SACK1G, ZNF711, RASGRP2, DACT3, PITPNB, VTI1A, SEPTIN3, IRS2, FAM216A, CBARP, CHP1, TUBA1B, GVQW3, TRMT61A, KATNAL1, VPS53, NOVA2, RASL10A, NTS, MYADM, BEX5, GJD2, ARHGAP44, TBC1D30, IRF2BPL, FAHD1, SLC7A1, SLC22A17, GLCE, ZNF25, TOM1L1, CLEC16A, SIN3B, HLF, RTN4RL2, GEMIN4, NIP7, SLC6A15, NOS1, TMEM132A, KPTN, ANKRD2, KIF23, KIRREL2, GFOD2, PDZD4, ANKRD52, TTC19, GSPT1, MNT, GAL3ST3, VAMP1, SLC32A1, NECAB2, MATK, CHAF1B, NSF, GNB3, EXOC3L2, DCLK1, CANT1, PKP2, NTHL1, FLOT2, ESRRB, CAMKK2, CSTF3, TOM1L2, NARS2, ZIK1, PKNOX2, EGLN2, RTF1, VWA8, BABAM1, GNPNAT1, UPB1, CCND2, IDH3A, DSN1, NUDT21, SYNDIG1, WIZ, TUBB4A, ZNF530, RPGRIP1L, YWHAB, SLC2A14, THAP10, SYTL2, PPP1R1A, IFFO1, MTUS2, KIAA1549L, ABRAXAS2, ZNF74, SAMD10, ABCC1, BCL7A, C20orf203, KCNH3, SLC66A2, HAPSTR1, FMNL1, RTN4R, KISS1R, CSNK1G2, BAIAP2, PTGR3, NF2, FANCM, CIAPIN1, ZSWIM3, TENM4, MINAR1, YPEL2, ZNF562, AP4S1, RHBDL3, CENPN, KRAS, NLRC3, NALF2, EFNB3, KRT23, ZFP28, PFKM, BBS4, IPO5, CFAP119, ZNF441, ZNF180, NOPCHAP1, DGCR2, LASP1, STS, FANCA, BAIAP3, CAPRIN1, EXOSC1, GDAP1L1, CDC25B, BRCC3, TMEM229B, WDR13, MYO16, FAIM2, SHBG, USB1, LTBP4, OAT, SYNGR3, PITPNM1, ZNF521, CHP2, PJA1, FHOD3, FARSA, DDA1, BEX1, HEXIM2, INSC, RPS6KA5, PABPC1L2B, VPS39, FBXL20, LHB, DENR, PIGS, FXR2, PTPRT, ULK3, NOTUM, CLSTN3, GNAO1, ACAD8, PKMYT1, RAB40B, ABAT, GRIN2D, TOMM34, YBX2, DESI1, MARK4, ELMOD1, RANGRF, TNFRSF11A, AARS1, GART
Column: elife-70779-fig8-data2.xlsx-Raw_enrichment_results-Unnamed_665
Caption: of the adjusted p-value of each term. See also Figure 8—source data 1 and **Figure 8—source data 2**  Enrichment results of the genes in the consensus module (colored ‘turquoise’)

Genes (261): B9D1, TCEA2, PRKCB, CMIP, MAP4K2, CRK, TCF20, NAPA, SLC35F2, RAP1GAP2, RACGAP1, GRK3, CAPN5, PRPF40B, MAPK8IP1, N4BP1, HLCS, TESC, FBXL19, MEIS2, SULT1A4, KSR2, CFAP410, MORN4, FBXO27, RNF34, L1CAM, ESRRB, KLHL22, ESCO1, MEI1, TCP10L, STT3A, SEZ6, USP5, CBX4, PPTC7, DBNDD1, FMNL1, C19orf73, FTO, CDK5R1, CTXN1, CALR, UBE2L5, TMED3, MYO5A, RTF1, PIGT, MAP1S, VAC14, MARK4, CBARP, IFFO1, CLDN6, SEPTIN5, CACNG8, CDH7, ACTR5, NHSL2, BICDL1, ABHD8, SIM2, TIGAR, FBXO3, SOHLH2, TMEM62, SPRN, GPR68, ZNF649, FBXL16, ARMC6, LTK, CIPC, HCCS, SPATS2, SHOC2, RPP25, PIN1, PABPC1L2A, BCAS3, MAP3K14, ABCB9, CLTC, BTBD2, KITLG, ZNF66, BAG5, GOT1, PRPH, VWCE, ASB8, BMAL1, ZNF14, AP1B1, KCNG2, COX11, ANKRD42, HS6ST2, SYS1, MMP15, DRG2, OCEL1, PVR, CYP2A6, SLC7A1, ENTPD6, GFOD2, SLC66A2, KIF23, ZNF470, NUMBL, SRSF6, CDKN3, STK24, TM7SF3, NEURL4, ME3, SAMD10, FOSB, ZNF69, UBL3, SENP8, DUS1L, KRT17, SRC, IRS2, EDC4, MMS19, GVQW3, SAFB, ZNF335, SCARF2, IKBKG, ACY3, PANK2, CD82, SLX4, KCNJ14, TMEM186, RMI2, XBP1, FANCA, TEDC1, WSB2, RDH11, AP1G2, GLB1L3, ARNT2, INSM2, SLC2A14, NACC1, SF3B2, CENPV, SLC35E4, PTPRM, NECAP1, TMLHE, NOMO3, NSMF, ZNF134, COX10, NONO, PIANP, TCEAL1, CLP1, NALF2, WNT3, RAPGEFL1, KCNC1, MEIOB, EFNA2, ECSIT, PTPRO, AP5S1, CBX8, ZNF575, HCN4, PDHX, SLC25A45, SLC5A3, GEMIN4, EPS15L1, OGFOD1, NDEL1, B3GNT4, POLR2C, DHRS13, NECAB3, GIT1, KIF21A, RTL8B, SPIRE2, CRB3, EFNB3, AMFR, ZBTB45, HDIP1, GRIN2A, NPIPA7, FUT1, GPHN, IPO5, PGM2L1, NEUROD2, CHD3, SETBP1, PNMA8C, MMP21, CSNK2A1, FLT3, KIRREL2, SPNS2, DTX1, STRN4, TAF4B, TEX29, POLR2E, ZFR2, MMD, RHBDL3, LENG9, PKD1, C12orf75, DCLRE1A, GPRASP1, MN1, SLC38A8, ESYT1, RBFA, MCOLN1, DGKH, FBXO34, FITM2, ARHGEF7, PEX26, UNKL, NKX1-2, TBCD, CCDC157, ARHGDIA, YBX2, RAD23A, NR2E3, ZNF33A, ZSWIM3, PCSK1N, IRF2BPL, MPPED1, CS, C11orf58, TENM4, SHISA9, CHM, WIF1, PGAP3, DNAAF2, POLR3F, LRFN3, TERF2, CERK
Column: elife-70779-fig8-data2.xlsx-Raw_enrichment_results-Unnamed_666
Caption: of the adjusted p-value of each term. See also Figure 8—source data 1 and **Figure 8—source data 2**  Enrichment results of the genes in the consensus module (colored ‘turquoise’)

Genes (261): CCNA1, KATNAL1, EIF2S1, PNPLA7, PYGB, NUAK1, ABRAXAS2, QTGAL, CORO6, TUBB4A, BRMS1L, RTL5, SPIRE2, SPRY3, HLCS, HAP1, KLHDC2, FOXJ2, POLD3, PANK2, CIPC, IER2, FBXO21, CITED1, FKRP, AP3D1, TAFA5, LRRC10B, BABAM1, TAOK3, ZNF33B, ZNF493, RAB26, MBTPS1, UBL3, TUBA8, ZNF878, AKAP11, CCDC184, ZNF93, RNF112, ATP2B1, ZDHHC5, MIP, RAB39B, ARPP19, SLC12A5, PI4KA, DGKZ, PIANP, LRFN3, KATNB1, GAL, TNK1, NOG, GIT1, PARP6, TRAP1, TCEA2, FJX1, GRIP1, FERRY3, ZDHHC22, POLR2C, ADAM12, SRXN1, ZCCHC18, CAPRIN1, NMRK2, ASPHD2, MYO15A, SPRED1, GNG13, MRTFB, RAD23A, CDC6, TMX3, GNB1L, CHD3, CBLN1, SBNO1, LRRC49, RDH12, NPTN, XRCC1, CWF19L1, FAM90A1, ENO2, RNF24, NETO2, OPA3, CYTH2, MMD, NPIPA9, PACS1, THAP11, P2RX5, DDA1, CLEC4G, PCCA, WDHD1, GNAO1, ITPKA, NPTX1, FRMPD4, DNASE1L1, LHB, CCDC88C, RPAP1, TRUB1, STX1B, WFDC2, PTMS, DYRK1A, BTBD10, ARHGEF7, MYH10, DOC2B, TTPAL, PIM2, CLCN7, PITPNB, CAPN5, HSPH1, B9D2, DDX10, RNF41, PNMA8B, NEFH, SYNGR3, GPC3, BICDL2, OSBP2, CDH13, ADARB1, SYNJ1, NLRP2, LRFN1, MAP1S, CYP2E1, KREMEN1, EFNA2, NCR3LG1, CFAP20, ZNF541, CACNG3, MYBBP1A, ASIC1, KLHL22, CBX4, NUDT4, MAZ, SREBF2, KCNAB3, L3MBTL1, VPS33A, CPNE6, RPRML, PMM2, RAB12, CACNA1A, PLD6, PAK1, TLK2, ZNF28, ELAVL1, KDM2B, NEURL4, CEMIP, GGT7, ZNF154, PATE2, NOB1, PPP1R13B, ANKRD42, ASIC2, MED21, EGLN2, SPATS2, SLC35E1, ZNF563, PPFIA3, HSD11B1L, SLC43A2, TSPAN18, SLC35F4, NACC1, SERGEF, SYTL2, REXO1, SLC25A42, MAFG, GLOD4, ADNP2, SHFL, STK24, CRHR1, SCAMP5, ARNT2, SENP8, SLC66A2, SLC35D4, RBFA, TTI1, SLC16A2, HDHD2, DDX28, CA4, SNN, PLEKHA5, RNF215, GPRASP2, NIPA2, RTL8C, CCNDBP1, DDX54, TRIB3, FAIM2, PGAP3, GP6, NUDT21, TTC19, KCNH3, GLB1L2, SOX1, PPP2R5B, RRP7A, RFC5, TMEM191B, WIPF2, SNX32, TOMM40, CBARP, ATF7IP2, SLC24A3, ZMYM3, C17orf75, NAALAD2, OPRL1, ABCD2, ZNF551, ALKBH6, TCF25, ACOT8, TOP1, MAP3K14, CUX2, RAB35, POLR1G, PCDH19, SLC7A1, ZNF835, KCTD1, FASN, SULT4A1, KCNN1, KCNE2, PI4K2A, ADRA2A, CALB2, ANKRD2
Column: elife-70779-fig8-data2.xlsx-Raw_enrichment_results-Unnamed_667
Caption: of the adjusted p-value of each term. See also Figure 8—source data 1 and **Figure 8—source data 2**  Enrichment results of the genes in the consensus module (colored ‘turquoise’)

Genes (263): SYTL2, TMEM229B, BORCS8, INSL3, SUDS3, NPIPA7, CDKL1, ATP1A3, KCTD13, ATRX, USB1, ATRNL1, RACGAP1, SIRT4, MED26, OTUD5, TEX29, NLGN2, RPH3AL, MRM3, ZNF563, MAPK8IP3, DGKE, DRG1, HYLS1, TMEM191B, FOSB, MRPL42, GSS, LIN7B, SHISAL1, BRAP, INSYN2A, CRHR1, FBXO22, SLC35F4, SACK1G, DYRK1A, TM9SF2, PEG3, PABPC1L2B, RITA1, CALM3, ZNF468, XBP1, MORN4, ZNF626, SCRT2, ADRA1D, C11orf87, ZBTB7A, BTBD18, CACNA1H, ICAM5, TLNRD1, WNT8B, NACC1, SLC35G6, RASGRP1, PSMD11, LDHC, DOP1B, RHOF, SLC25A15, CITED1, PTMS, ADPRHL1, IER2, CDH22, TESMIN, UBE2L5, M6PR, KANSL2, SYNE4, COPB1, CSTF2, CTSA, TBC1D16, SLC47A1, BMS1, TBKBP1, VAMP2, GDE1, RAD51AP1, MSL1, CHRM4, NANP, ZFY, RDH13, SMARCD1, PNPLA5, DACT1, AMFR, QPCTL, RTBDN, RCVRN, PDHX, C11orf68, SMIM10L2A, RMC1, PAK1, CLIP3, ADCYAP1, ACLY, VTI1A, FOXK2, DGCR6, IRGQ, TLK2, GPRASP3, HSDL1, CLPTM1, ZMYND19, TMEM132E, MAST3, MC1R, CASKIN1, PTPRT, RIC8B, TMEM143, GPR162, GEMIN4, TDRD9, LGMN, LONP1, LRRC4C, ADNP2, ALOXE3, KREMEN1, KSR2, RABGGTA, HAP1, RNF24, LINGO3, SYCE1, YEATS4, RBP5, MTCL1, RTL8B, B3GLCT, GLRA2, SRXN1, SLC32A1, BMAL2, CYB561, CHORDC1, ALG12, TCF25, PARN, APC2, KRT222, NPAS1, ZNF668, EDC4, MMP21, F7, KCNAB3, PRMT1, CTIF, SEPTIN3, TP53I11, CENPV, RBM11, GP6, OGFOD1, C2CD4C, UBL3, PLA2G15, PI4KA, PRR36, CD226, NALCN, MAP1S, RBFA, AVPI1, NR2E3, EXOSC6, DDA1, SLC35E4, GLS2, ZSCAN1, ZKSCAN2, GINS3, ZNF317, CAMKK1, OPRL1, NPIPA2, SEC23A, NUDT4, DDX55, CAMSAP3, ACTN1, PKD1, ZNF671, PCBP3, RPA1, LRRC57, ENOX1, RASL10A, CELF6, KLF16, SULT2B1, SNAP29, ATP6AP1, FLCN, NECAB2, TUBGCP5, ITFG1, ANKRD52, CDCA5, PRPF40B, ZSWIM4, PHLPP2, ADCY9, LTK, LRRK2, TEKT5, NIPSNAP1, NOG, DENR, CD276, PACSIN2, TIMM50, ZNF681, SLC6A4, CHRDL2, KLC2, RPTOR, RILP, CMAS, TAOK3, CEMIP, NOTUM, RPGRIP1L, CDH2, SYT7, SERINC3, FITM2, PRDM15, SLC5A3, ZSCAN29, INSM1, RTL10, TBC1D8B, USP7, TMEM63C, MYZAP, ALOX15, ZDHHC22, HEATR3, ACOT8, EFNA2, RTL5, AQP11, ZC3H7A, KATNB1, KCNJ11, SPPL2C, ZNF222, B3GAT1, KCNH3, OR1F1, CORO6
Column: elife-70779-fig8-data2.xlsx-Raw_enrichment_results-Unnamed_668
Caption: of the adjusted p-value of each term. See also Figure 8—source data 1 and **Figure 8—source data 2**  Enrichment results of the genes in the consensus module (colored ‘turquoise’)

Paper: PMC9005191 (part 67 of 167)
